Paper: PMC10066227
Source: Rummagene, which extracts columns of genes from supplementary tables. Genes are given as human symbols even where the study used another organism, and not in the table's order.

Column: 41598_2023_Article_28739.nxml--Gene
Caption: to investigate the role of m6A-related genes in osteosarcoma. We extracted a total of 1**2**  Details of the differentially expressed m6A-related genesYTHDC2YTHDF2WTAPYTHDF1FTOYTHDC1METTL3METTL14ALKBH5RBM15ZC3H13HNRNPC
Genes (12): RBM15 FTO YTHDF1 METTL3 METTL14 YTHDC2 ALKBH5 WTAP ZC3H13 YTHDF2 HNRNPC YTHDC1
